Paper: PMC10951452
Gene lists read by software from the paper's tables and supplementary files (Rummagene). Names were converted to human gene symbols, whatever the organism studied; row order is not kept.

Column: mmc1.docx-0-Gene
Genes (5): IL27, CD80, MRC1, CD68, IL10
